Paper: PMC9729304 (part 2 of 25)
Gene lists read by software from the paper's tables and supplementary files (Rummagene). Names were converted to human gene symbols, whatever the organism studied; row order is not kept.

Column: 41467_2022_35043_MOESM9_ESM.xlsx-macrophage_drug_vs_control-gene
Caption: glands from SD rats. In total, we analyzed 110,000 cells from 3 control and **6**  Supplementary Dataset 6
Genes (698): ABCA1, ABCG1, ACADL, ACOX1, ACSL1, ACSL5, ACTB, ACTR3, ADD3, ADGRE5, ADIPOR2, ADM, ADORA2A, AFF1, AGPAT4, AIF1, AKAP13, AKNA, AKT1, ALDOA, ALOX5AP, ALYREF, ANAPC13, ANKRD11, ANKRD17, ANP32B, ANXA2, AOAH, AP2S1, APBB1IP, APOE, APRT, ARAP1, ARHGAP30, ARHGAP9, ARHGDIB, ARHGEF10L, ARHGEF2, ARID1A, ARID3A, ARL6IP1, ARRDC4, ASGR2, ASS1, ATF3, ATF4, ATOX1, ATP13A2, ATP2A2, ATP5F1D, ATP5F1E, ATP5IF1, ATP5MC2, ATP5ME, ATP5MK, ATP5PF, ATP6V0B, ATP6V0C, ATP6V1B2, BAG3, BAMBI, BAX, BAZ1A, BCL3, BCL6, BHLHE40, BIN2, BIRC3, BLOC1S1, BLVRA, BOLA2, BTAF1, BTG1, C12orf57, C1QB, C3, CAB39, CALM3, CALR, CAP1, CAPZB, CASS4, CAST, CBLB, CCL2, CCL3, CCL4, CCL7, CCM2, CCND3, CCNG1, CCNI, CCT7, CD163, CD164, CD47, CD48, CD63, CD82, CD83, CD8A, CD99, CDC14A, CDC42EP4, CFD, CFLAR, CH25H, CHI3L1, CHIC2, CHMP3, CHURC1, CIB1, CITED2, CLCF1, CLIC4, CMIP, CNBP, CNN2, CNPY3, COL1A1, COL3A1, COQ10B, CORO1A, CORO1C, COTL1, COX17, COX6B1, COX6C, COX7C, CREG1, CRTC2, CSF1R, CSF2RB, CSN1S1, CSRNP1, CST3, CSTB, CTSB, CTSD, CTSL, CXCL1, CXCL10, CXCL2, CXCL3, CYBA, CYCS, CYFIP2, CYRIA, CYRIB, CYTH1, DAPK1, DAPP1, DBP, DDT, DDX3X, DENND3, DENND4A, DEPDC7, DNAJA1, DNAJB1, DNAJB9, DNAJC19, DOCK8, DOK2, DOT1L, DPY19L1, DTX2, DUSP1, DUSP2, DYNLL1, EBI3, ECM1, EDF1, EFHD2, EGR1, EHD1, EIF1, EIF4E3, EIF4EBP2, EIF4G2, EIF4G3, ELF1, ELL, ELL2, ELOVL5, EMILIN2, EML4, ENO3, ERBIN, ERP29, EVL, EZR, F13A1, FABP5, FAM107B, FAM117B, FAU, FCGR3A, FCMR, FGD3, FGR, FIS1, FKBP8, FLI1, FLNA, FLOT1, FMNL1, FN1, FOS, FOSB, FOXN3, FOXP4, FTH1, FYB1, FYN, G0S2, GABARAPL1, GADD45A, GCLM, GDF15, GJB2, GM2A, GMFG, GNA13, GNAI2, GNAI3, GNG10, GNG2, GNGT2, GNL3, GPBP1, GPNMB, GPR132, GPSM3, GPX1, GRB2, GRK2, GRK6, GSTP1, H2AX, H2AZ1, H2AZ2, H3-3A, H3-5, HBEGF, HCK, HCST, HDAC1, HHEX, HIVEP2, HMOX1, HNRNPD, HOPX, HPCAL1, HPGDS, HSP90AA1, HSP90AB1, HSPA1B, HSPA2, HSPA5, HSPA8, HSPA9, HSPB1, HSPD1, HSPH1, IAH1, ICAM2, IDH1, IDI1, IER3, IFI27, IFI30, IFIT3, IFITM1, IFNGR2, IKBKB, IL1B, IL6R, IL7R, INPP5D, IQGAP1, IRAK2, IRF7, IRF8, ISG15, ITGA5, ITGAL, ITGAX, ITGB2, ITGB7, ITSN2, JAK1, JAK2, JARID2, JDP2, JMJD1C, JUNB, KCNN4, KDM6B, KLF3, KLF4, KLHL21, KMT2E, LAMTOR2, LCP1, LDHA, LGALS1, LGMN, LIMD2, LMNB1, LRP1, LRRC8D, LRRFIP1, LSM7, LSP1, LST1, LTA4H, LTC4S, LY6E, LY86, LYN, LYVE1, MACF1, MACROH2A1, MAL, MALT1, MANF, MAP3K3, MAP4K1, MAPKAPK2, MARCKS, MARCKSL1, MARK2, MBD2, MBNL2, MCUB, MEA1, MED13L, MEF2A, MEF2D, MEFV, METRNL, MGST1, MIDEAS, MINK1, MITF, MOB3A, MRPL33, MRPL52, MRPS21, MRTFA, MS4A7, MSN, MT-ND3, MT-ND4, MT-ND4L, MTSS1, MVP, MXD1, MXI1, MYADM, MYL12B, MYO1F, MYO1G, MYOF, N4BP1, N4BP2L1, NAA38, NAAA, NAB2, NABP1, NADK, NAP1L1, NAPSA, NCF4, NCOA4, NCOR2, NCSTN, NDUFA12, NDUFA13, NDUFA2, NDUFA8, NDUFB3, NDUFB4, NDUFB8, NDUFS5, NEDD8, NFAM1, NFAT5, NFKB1, NFKBIA, NFKBID, NFKBIE, NFKBIZ, NFYC, NIBAN1, NIPBL, NOL7, NOLC1, NOP53, NOP56, NPM1, NQO1, NR1H3, NR4A1, NRROS, NUDT9, OASL, ODC1, ORAI2, OSER1, OSGIN1, OST4, OSTF1, OTULIN, OTULINL, PARK7, PCM1, PDCD4, PDE4B, PDPN, PDXK, PEA15, PEBP1, PELO, PF4, PFN1, PGLS, PGRMC1, PGS1, PHLDA1, PHLPP1, PIK3AP1, PIK3CD, PIK3R5, PIM1, PINK1, PKN1, PLAC8, PLAU, PLD3, PLEC, PLEK, PLIN2, PLK2, PLTP, PLXNB2, POLR1D, PON2, POU2F2, PPP1R10, PPP1R18, PPP1R9B, PPP4R2, PRDX1, PRDX6, PRELID1, PREX1, PRKCB, PRKCD, PRR13, PSMB10, PSMB8, PSMB9, PSMD7, PSME1, PSME2, PTAFR, PTGES3, PTK2B, PTPN1, PTPN6, PTPRJ, PTPRO, PURB, PYCARD, RAB11B, RAB27A, RAB2A, RAB32, RAB4B, RAB8B, RAC2, RALB, RAMP1, RAN, RANBP2, RAP1B, RARA, RARG, RASA3, RASGRP2, RASSF2, RASSF3, RBBP8, RBM3, RBM47, RBMS1, RCSD1, REEP5, REL, RELB, RELL1, RGS10, RHOA, RHOG, RILPL2, RIN2, RIN3, RIOK3, RIPK1, RIPK3, RNF144B, RNF19B, ROCK1, RPL17, RPL24, RPL26, RPL27, RPL27A, RPL29, RPL30, RPL31, RPL32, RPL34, RPL36, RPL36A, RPL39, RPL5, RPL6, RPS10, RPS15A, RPS18, RPS21, RPS24, RPS25, RPS3A, RPS6KA1, RRM1, RSRP1, RTF2, RTP3, RUNX1, RUNX3, S100A4, S100A6, SAMHD1, SAMSN1, SBNO2, SCD5, SCP2, SELENOH, SELENOP, SEM1, SF3A2, SF3B1, SH3BGRL3, SH3BP1, SH3KBP1, SHISA5, SIK1, SIK3, SIRPA, SIRPD, SKAP2, SKP1, SLA, SLC16A3, SLC25A39, SLC2A1, SLC3A2, SLC44A2, SLC48A1, SLC7A11, SLC7A6OS, SMAGP, SMCHD1, SNRPD2, SNRPE, SNRPF, SNX20, SOCS1, SOD1, SOD2, SPAG9, SPARC, SPI1, SPN, SQOR, SQSTM1, SRI, SRSF2, SRSF5, ST3GAL4, STAT1, STAT3, STAT6, STIM1, STK10, STK40, STMN1, STOM, STS, STX7, SUSD3, SYNGR2, SYNJ1, SZRD1, TAB2, TACC1, TAF10, TAF3, TANK, TAP1, TCF25, TENT5A, TET2, TFRC, THEMIS2, TIMM13, TIPE2, TLE5, TMEM131L, TMEM134, TMEM140, TMEM14C, TMEM160, TMEM179B, TMEM37, TMEM88, TMSB4X, TNFAIP2, TNFAIP3, TNFAIP8, TNFRSF1A, TNFRSF1B, TNFSF13, TNFSF18, TNIP1, TNRC6B, TOMM6, TOMM7, TPM4, TPR, TPT1, TRAF1, TRAF3, TRAPPC6A, TREX1, TRIM35, TRPS1, TSPAN13, TSPO, TUBA1B, TUBB, TUBB4B, TUT7, TXN, TXNRD1, TYROBP, UBC, UBE2H, UBE2S, UBL3, UBXN4, UCP2, UGCG, UNC119, UNC93B1, UQCR10, UQCR11, UQCRQ, VAMP8, VASP, VAT1, VBP1, VCP, VEGFB, VIM, VMP1, VSIR, WAS, WASF2, WDFY3, WIPF1, WNK1, WTAP, XDH, YJU2, YPEL5, ZBED5, ZC3H12A, ZC3HAV1, ZFAND2A, ZFP36L1, ZFP91, ZMIZ1, ZWINT

Column: 41467_2022_35043_MOESM9_ESM.xlsx-fibroblasts-left_drug_vs_contro-gene
Caption: glands from SD rats. In total, we analyzed 110,000 cells from 3 control and **6**  Supplementary Dataset 6
Genes (952): AAMP, AARS1, ABCC9, ABCF1, ABCF2, ACAA2, ACADL, ACAT1, ACO2, ACTA2, ACTB, ACTN4, ADAMTS1, ADAMTS9, ADCY6, ADD1, ADGRF5, ADH5, ADK, ADM, ADRM1, AEN, AFG3L2, AGER, AGPAT2, AGPAT4, AHNAK, AHSA1, AIMP1, AIMP2, AJUBA, AK3, AKAP12, AKIP1, AKR1B1, ALDOA, ALKBH5, AMD1, ANAPC13, ANGPT2, ANO1, ANPEP, ANXA1, ANXA11, ANXA2, ANXA4, ANXA5, ANXA6, AOC3, AP2M1, APEX1, APOLD1, APRT, AREG, ARF5, ARGLU1, ARHGEF25, ARHGEF7, ARID5A, ARIH1, ARL3, ARL6IP1, ARPC4, ARPP19, ARRDC3, ART3, ASNS, ATAD3A, ATG16L1, ATOX1, ATP2B1, ATP5F1E, ATP5IF1, ATP5MC2, ATP5ME, ATP5PF, ATP5PO, ATP6V0B, ATP6V0C, ATXN7L3B, AVPR1A, AXL, B4GALT1, B4GALT5, BACH1, BAG3, BAMBI, BANF1, BAZ1A, BAZ2B, BCAM, BCAT1, BCKDHA, BCL2L11, BCL3, BCR, BHLHE40, BLCAP, BLOC1S1, BOD1, BOK, BOP1, BTG2, BUD23, BYSL, C12orf57, C1QBP, C1R, C1S, CACYBP, CALD1, CALM3, CALR, CAMK1, CAMK2G, CAPZB, CARS1, CAST, CAT, CAV1, CAV2, CAVIN1, CAVIN2, CAVIN3, CCDC107, CCDC141, CCDC71L, CCDC80, CCM2, CCND2, CCNG1, CCS, CCT2, CCT3, CCT4, CCT5, CCT6A, CCT7, CCT8, CD164, CD48, CDK4, CEBPA, CEBPD, CEBPZ, CENPB, CH25H, CHAC1, CHCHD3, CHCHD4, CHD4, CHMP2A, CHMP3, CHTOP, CHURC1, CIAPIN1, CITED2, CLU, CNBP, CNDP2, CNN2, COL5A1, COL5A3, COMMD1, COMMD4, COPZ2, COQ10B, CORO1C, COX17, COX4I2, COX5A, COX6B2, COX6C, CPNE8, CR1L, CREM, CRIM1, CRIP2, CRY2, CSN1S1, CSRNP1, CSRP1, CSTB, CTDSP1, CTNNA1, CTPS1, CTSB, CTSH, CTSL, CWC25, CXCL1, CXCL10, CXCL12, CXCL2, CXCL3, CYB5A, CYB5R2, CYB5R3, CYBA, CYCS, CYGB, CYP1B1, CYP7B1, CYSTM1, DAAM1, DAG1, DAP, DAPK2, DBI, DBN1, DBNDD2, DBP, DCUN1D5, DDAH2, DDIT4L, DDX18, DDX21, DDX24, DDX27, DDX3X, DENND2B, DES, DGAT1, DGCR6, DGKB, DLC1, DLGAP4, DLST, DNAJA2, DNAJB9, DNAJC19, DOHH, DPH3, DPM1, DPM3, DYNLL1, EBF1, EBF3, ECH1, ECI1, EDNRB, EEF1D, EEF1E1, EFHD2, EGFLAM, EGR1, EHD2, EHD3, EID1, EIF1, EIF1AD, EIF2AK2, EIF2B1, EIF2S1, EIF2S2, EIF3A, EIF3B, EIF3C, EIF3D, EIF3G, EIF3J, EIF3M, EIF4E3, EIF4EBP1, EIF5A, ELF1, ELF2, EMC6, EMD, EMID1, EML4, EMP1, ENHO, EPAS1, EPHA2, EPHX1, EPRS1, EPS8, ERF, ERI3, ERRFI1, ESAM, ESF1, ESYT1, ETFA, ETFB, ETS2, EVA1B, EVI5, EZH2, FABP4, FAM32A, FBL, FBN1, FBXO30, FBXO34, FGFR1, FHL3, FILIP1L, FIS1, FJX1, FKBP2, FKBP8, FLNA, FLOT2, FLVCR1, FNTA, FOS, FOSB, FOSL1, FRMD6, FTH1, FTSJ3, FXYD1, G3BP1, GABARAPL1, GABARAPL2, GADD45G, GALK1, GALNT18, GAMT, GAR1, GATAD2A, GBP2, GCLC, GCLM, GCNT2, GDF15, GEM, GHITM, GJA4, GJC1, GLA, GLG1, GLO1, GLUL, GNA12, GNAI2, GNB1, GNB2, GNG5, GNL2, GNL3, GOLT1B, GPATCH4, GPX1, GPX3, GRN, GSN, GSS, GTPBP4, GUCY1A1, GUCY1B1, H1-2, H2AZ1, H2AZ2, H4C2, HACD3, HBEGF, HBP1, HERC1, HIBADH, HIF1A, HIGD1B, HIKESHI, HILPDA, HMGCS2, HMOX1, HOPX, HRCT1, HS3ST1, HS6ST1, HSD17B4, HSP90AB1, HSPA14, HSPA4, HSPA5, HSPA9, HSPB1, HSPB2, HSPB8, HSPD1, HSPE1, HSPH1, HTRA1, HUWE1, ICAM1, IDH2, IER3, IFI27, IFIH1, IFIT2, IFIT3, IFITM1, IFITM2, IFT43, IGFBP5, IKBIP, IL11, IL34, IL4R, IL6, ILK, IMP3, IMP4, IMPDH2, INHBA, INPP4B, INPP5A, INTS6, IRAG1, IRAK2, IRF1, IRF7, IRF8, IRGM, IRS2, ISCA1, ISCU, ISG15, ITGA1, ITGA5, ITGA6, ITGB1, ITIH3, ITM2B, ITPKC, ITPR1, JAK1, JDP2, JMJD1C, JUNB, JUND, KANK2, KCNJ8, KDM6B, KIF1B, KLF16, KLF4, KRTCAP2, KTN1, LAGE3, LAMTOR2, LAMTOR4, LAP3, LARS1, LASP1, LDB1, LDB2, LGALS1, LGALS3BP, LGALS9, LGALSL, LHFPL6, LIFR, LMNA, LMO4, LMOD1, LRRC32, LUZP1, LY6E, LYAR, MACF1, MAFG, MAFK, MAGED2, MAK16, MANF, MAP1B, MAP1LC3B, MAP4, MAP4K4, MAP7D1, MAPK3, MBD2, MCAM, MCRIP1, MDH1, MED13L, MED21, MEF2A, MEF2C, METAP2, MGST3, MIDN, MKKS, MLF1, MMP14, MORF4L2, MPC2, MPHOSPH10, MPRIP, MPST, MPV17, MRPL12, MRPL18, MRPL23, MRPL52, MRPL9, MRPS18B, MRPS21, MRPS33, MRPS7, MRTO4, MT-ND4L, MT2A, MTCH2, MTHFD2, MTUS1, MX2, MXD4, MYADM, MYBBP1A, MYC, MYCBP2, MYD88, MYH11, MYL12A, MYL12B, MYL9, MYLIP, MYLK, MYO1B, MYO1C, MYOF, NAA38, NARS1, NBL1, NCAM1, NCK2, NDEL1, NDRG2, NDUFA2, NDUFA5, NDUFA6, NDUFB10, NDUFB4, NDUFB6, NDUFB8, NDUFS4, NDUFS5, NDUFS8, NDUFV1, NECTIN2, NEDD4, NES, NEXN, NFAT5, NFIB, NFIL3, NFKBIA, NFKBIB, NFKBIZ, NGF, NHERF2, NIFK, NINJ1, NIP7, NIT1, NKTR, NOB1, NOLC1, NONO, NOP10, NOP16, NOP56, NOP58, NOTCH3, NPM1, NQO1, NR1D1, NR1D2, NR2F2, NR4A1, NR4A2, NR4A3, NRARP, NREP, NRP1, NSUN2, NT5DC2, NTRK2, NUCLEOLIN, OAZ2, ODC1, OSMR, PACSIN2, PAK1IP1, PALM2AKAP2, PARK7, PARP1, PARP9, PARVA, PCBD2, PCF11, PCOLCE, PCP4L1, PDCD6, PDE4D, PDGFA, PDGFRB, PDHB, PDLIM2, PDLIM5, PEAR1, PEBP1, PELI1, PELO, PER1, PES1, PFDN1, PFDN2, PFKFB3, PFN1, PGLS, PGM2L1, PGRMC1, PHB2, PHLDA1, PHPT1, PIM1, PIN1, PINK1, PIP4P2, PJA1, PKDCC, PKIG, PLAAT3, PLAT, PLAUR, PLEC, PLEKHG2, PLIN2, PLK2, PLS3, PLXDC2, PMFBP1, PNISR, PNO1, PNP, POLR2A, POLR2J, PON2, POSTN, PPAN, PPARD, PPDPF, PPIF, PPP1CB, PPP1R12C, PPP1R14A, PPP4R3A, PRAF2, PRDX2, PREX2, PRKX, PROCR, PRPH, PRR13, PRTFDC1, PSAT1, PSMA1, PSMA2, PSMA3, PSMA5, PSMA6, PSMB1, PSMC1, PSMC2, PSMC4, PSMC5, PSMD11, PSMD12, PSMD2, PSMD4, PSMD6, PSMD7, PSME2, PSPH, PTGES3, PTH1R, PTOV1, PTPN1, PTPN12, PTPN2, PTPRA, PTPRF, PTPRN, R3HDM4, RAB11B, RAB5IF, RABAC1, RABGGTB, RACK1, RALGPS2, RAMAC, RAN, RANBP1, RAP1A, RAP1B, RAP2A, RARRES1, RARS1, RASD1, RASGRP2, RASL11A, RASSF1, RASSF4, RBBP6, RBM27, RBMS1, RBPMS, RCL1, RCN3, RELL1, RETSAT, RFTN1, RGS16, RGS4, RHOA, RHOB, RHOJ, RIOK3, RIPK1, RNF144A, RNF149, RNF213, RNPC3, ROCK1, RORA, RPL15, RPL18A, RPL29, RPL36A, RPL4, RPLP0, RPLP1, RPS19BP1, RPS20, RPS24, RPS6KA3, RRAS, RRBP1, RRP9, RRS1, RSL24D1, RSRP1, RSU1, RTCB, RTN4RL1, RTP4, S1PR3, SAR1A, SBNO2, SCARF2, SCP2, SDCBP, SDHC, SEC24D, SEC61B, SELENOH, SELENOM, SELENOP, SELENOS, SEMA4C, SEMA5A, SERBP1, SERINC1, SERP1, SESN2, SF3B1, SF3B4, SH3BGRL3, SHMT2, SIAH2, SIK1, SIPA1L2, SIVA1, SKP1, SLC16A1, SLC25A25, SLC25A3, SLC38A2, SLC39A14, SLC3A2, SLC48A1, SLC66A2, SLC7A11, SLCO3A1, SLFN5, SMAD1, SMAP2, SMCO4, SMIM11, SNAI1, SNCG, SNRNP70, SNX18, SOD1, SOD2, SORBS2, SOWAHC, SPARCL1, SPHK1, SPINDOC, SPRY4, SPSB1, SPTAN1, SPTBN1, SQSTM1, SRGN, SRI, SRPRA, SRRM2, SRSF2, SRSF3, SRSF5, SRSF6, SRSF7, ST3GAL4, STAT3, STC1, STEAP4, STIM1, STIP1, STK39, STRAP, STRN3, SUCLG1, SULT1A1, SURF4, SYNPO2, SYS1, TACC1, TAF13, TAF3, TAF4B, TAF7, TANC1, TAP1, TARDBP, TARS1, TBCA, TBL3, TBX15, TCEAL9, TCF7L1, TCP1, TGFB2, TGFB3, TGFBI, THBD, THRA, TIFA, TIMM10, TIMM17A, TIMM23, TIMM8B, TIMP1, TIMP3, TIMP4, TIPARP, TLE5, TMBIM6, TMEM109, TMEM140, TMEM14C, TMEM167A, TMEM176A, TMEM176B, TMEM223, TMEM256, TMEM50A, TMEM59, TNFAIP6, TNFSF12, TNS1, TNS2, TNS3, TOMM20, TOMM40, TOMM7, TOMM70, TOP1, TP53, TPM1, TPPP3, TPRG1L, TPT1, TRARG1, TRIL, TRMT112, TRMT6, TSC22D1, TSPAN3, TTC28, TUBA1A, TUBA1B, TUBA1C, TUBB, TUBB3, TUBB6, TXN, TXNRD1, UBE2H, UBE2R2, UBE2S, UBXN4, UGP2, UPP1, UQCR11, UQCRC2, USP14, USP16, USP2, USP24, USP37, USP38, UTP11, UTP3, UTRN, VAPA, VARS1, VBP1, VCL, VCP, VIM, VPS37B, VTN, WDR1, WDR12, WDR74, WDR75, WSB1, XRCC1, YARS1, YPEL5, YRDC, ZBED5, ZBTB16, ZBTB20, ZC3H15, ZC3HAV1, ZCCHC24, ZDHHC14, ZEB2, ZFAND2A, ZFAND3, ZFHX3, ZFP36, ZMYND19, ZWINT

Column: 41467_2022_35043_MOESM9_ESM.xlsx-fibroblast-right_drug_vs_contro-gene
Caption: glands from SD rats. In total, we analyzed 110,000 cells from 3 control and **6**  Supplementary Dataset 6
Genes (626): AARS1, ABI3BP, ADAMTS1, ADAMTS12, ADAMTS4, ADAMTS5, ADAMTS9, ADARB1, ADD1, ADD3, ADM, ADORA2B, ADRM1, AGAP1, AHNAK, AHSA1, AIMP2, AK3, AKAP12, AKAP13, AKAP8L, AKAP9, AKR1B1, ALAS1, ALDOA, ALKBH5, AMD1, ANGPTL2, ANKRD12, ANKRD17, ANPEP, ANXA2, ANXA6, APBB1IP, APOE, APP, AREG, ARF5, ARGLU1, ARHGAP21, ARHGAP32, ARHGEF25, ARID1A, ARID1B, ARIH1, ARL13B, ARL4A, ARL6IP1, ASH1L, ASNS, ATF3, ATP1A1, ATP2B1, ATP5IF1, ATP5MC2, ATP5ME, ATP6V0B, ATP6V0C, ATP6V1F, B4GALT1, BACH1, BAZ2B, BCAT1, BCKDHB, BCL3, BEX3, BLCAP, BLOC1S4, BPTF, BRD1, BRIX1, BTG2, C12orf57, C1QBP, C1QTNF1, CALM3, CARS1, CAVIN1, CBLB, CBR3, CCDC71L, CCL11, CCL2, CCL7, CCN1, CCND3, CCNG1, CCNI, CCT4, CCT5, CCT6A, CCT7, CCT8, CD248, CD63, CD9, CDC42EP2, CDK9, CDKN1A, CDKN1C, CEBPB, CEBPG, CEBPZ, CHAC1, CHD4, CHD6, CHIC2, CHMP2A, CHURC1, CIRBP, CITED2, CLDN1, CLEC2L, CLU, CNBP, COL16A1, COL18A1, COL5A3, COX5A, CPED1, CRABP1, CREBBP, CRY2, CRYAB, CSF1, CSNK1A1, CSRNP1, CSTB, CTDSP1, CTSL, CUL3, CXCL1, CXCL10, CXCL12, CXCL14, CXCL16, CXCL2, CXCL3, CXXC5, CYCS, CYGB, DAPK1, DBP, DDAH2, DDIT4, DDT, DDX17, DDX18, DDX21, DDX27, DDX3X, DDX5, DHRS7, DLC1, DNAJA1, DNAJA2, DNAJB1, DNAJB6, DNAJB9, DNM1, DOHH, DPH3, DPYSL3, DUSP1, DYNLL1, EAF1, EBF1, ECH1, ECM1, EEF1E1, EFEMP1, EFS, EGR1, EHD2, EHMT2, EID1, EIF1, EIF2AK2, EIF2S1, EIF2S2, EIF3C, EIF4A1, EIF4B, EIF4EBP1, EIF5A, EIF6, ELF1, EMC6, EMILIN1, ENC1, ENPP2, EPHX1, EPRS1, ERF, ERLEC1, EXT1, FABP4, FABP5, FAM13A, FBL, FBXO11, FBXO34, FDX1, FGL2, FJX1, FLNC, FMO1, FOS, FOSB, FOSL1, FRMD6, FST, FTH1, FYN, G3BP1, GABARAPL2, GADD45A, GALNT2, GAS6, GBP2, GCLC, GDF15, GFPT2, GHITM, GLG1, GLTPD2, GLUL, GNA12, GNAI2, GNG5, GNL3, GOLGB1, GPATCH4, GRB10, GSTO1, GTPBP4, GULP1, H2AZ1, H2AZ2, HAUS8, HCAR2, HEG1, HILPDA, HK2, HMCN1, HMGA1, HMGCS2, HMOX1, HNRNPL, HSP90AA1, HSP90AB1, HSPA5, HSPA9, HSPB1, HSPB8, HSPD1, HSPE1, HSPH1, HUWE1, ICAM1, IDH2, IDI1, IER3, IFI27, IFITM1, IFNGR1, IFRD1, IGF2R, IGFBP2, IGFBP4, IGSF10, IL17RA, IL1R1, IL33R, IL4R, IL6, IMP3, IMP4, IMPDH2, INSIG1, INTS6, IRF1, IRS2, ITPKC, JMJD1C, JUN, JUNB, JUND, KDELR1, KDELR3, KDM5B, KIDINS220, KLF16, KLF4, KMT2E, LAMA2, LAMB1, LAMTOR2, LASP1, LDB2, LDHA, LDHB, LGALS1, LGALS3, LIF, LIMA1, LIMD2, LITAF, LMNA, LONP1, LOXL2, LRP1, LRRC17, LUC7L2, LUZP1, LYSMD2, MACF1, MAFG, MAGED1, MAGED2, MAN1A1, MANF, MAP1B, MAP6, MAPK3, MARCKS, MBD2, MDK, MED13L, MED21, MEDAG, METRNL, MGST1, MGST3, MIDEAS, MIDN, MITF, MMP14, MMP19, MOB4, MORF4L1, MPHOSPH10, MRGPRF, MRPL52, MRPS18B, MRTO4, MT-ATP6, MT-CO1, MT-CO3, MT-ND4, MT-ND4L, MTCH1, MTHFD2, MXD4, MYADM, MYBBP1A, MYCBP2, MYD88, MYL9, NARS1, NDFIP2, NDRG2, NEDD4, NFAT5, NFIA, NFIB, NFIL3, NFKB2, NFKBIA, NFKBIB, NFKBIZ, NGF, NHERF2, NIBAN2, NID2, NIFK, NINJ1, NIP7, NIT1, NKTR, NOL3, NOLC1, NOP16, NOP56, NOP58, NPM1, NQO1, NR1D1, NR1D2, NR2F1, NR4A1, NR4A2, NRP1, NUCLEOLIN, ODC1, OSR1, OSR2, P4HA2, PALM, PCM1, PCOLCE, PDCD4, PDCD6, PDE4B, PDGFRA, PDGFRB, PDLIM7, PDP1, PDZRN3, PEG3, PENK, PER2, PER3, PFDN2, PFKFB3, PHLDA1, PHLDB1, PINK1, PJA1, PLAGL1, PLAU, PLAUR, PLIN2, PLK2, PLPP3, PLTP, PNP, POLA2, POLR1F, POLR1G, POLR2A, POLR2D, POSTN, PPAN, PPIF, PPP1R10, PRDX1, PRDX6, PRKCG, PROCR, PRR13, PSAT1, PSMA1, PSMA2, PSMA3, PSMA5, PSMA6, PSMC2, PSMD11, PSMD7, PSPH, PTGES, PTGES3, PTGS2, PTOV1, PTP4A1, PTPN13, PTX3, RAMP3, RAN, RAP2C, RBBP6, RBP4, RERE, REV3L, RGS10, RGS12, RHOB, RHOJ, RILPL2, RIOK3, RIPK1, RND3, RNF144A, RNF149, RNF19A, RORA, RRS1, RSL24D1, S100A10, SCARA5, SCP2, SEC24D, SEC31A, SECISBP2L, SELENOH, SELENOP, SELENOS, SENP6, SERPINF1, SF3B1, SFRP2, SFRP4, SH3BGRL3, SH3D19, SH3KBP1, SHMT2, SIK1, SLC1A5, SLC25A3, SLC25A37, SLC25A5, SLC38A2, SLC3A2, SLC66A2, SLC7A1, SLC7A11, SLC7A5, SLC7A8, SLFN5, SMARCA2, SMC6, SNED1, SNRPD1, SNX18, SOD2, SON, SPARCL1, SPATS2L, SPEN, SPON1, SPOP, SPRY2, SPSB1, SPTAN1, SPTBN1, SQSTM1, SRI, SRPX, SRRM2, SRSF2, SRSF5, SRSF7, STARD9, STAT3, STC1, STIP1, SUB1, SULT1A1, SVEP1, SVIL, TAF3, TAF4B, TARS1, TBX15, TCEAL9, TCF25, TCF3, TCF4, TCF7L1, TCP1, TEF, TFPI2, TGFB2, TGFBI, TGFBR3, TGIF1, THBD, THBS2, THRA, TIMM10, TIMM23, TIMP1, TIPARP, TLE5, TMEM140, TMEM158, TMEM9, TMT1A, TNFAIP2, TNFAIP6, TNFRSF12A, TNFRSF1A, TNFSF12, TNFSF18, TNRC6B, TNS2, TOB2, TOMM20, TOP1, TPST1, TPT1, TRIB1, TRIB3, TRIM25, TRIP6, TSC22D3, TSPO, TTC3, TUBA1A, TUBA1B, TUBB, TUBB6, TXN, TXNDC5, TXNRD1, UAP1, UBE2S, USP32, UTP3, UTRN, VASN, VCAM1, VIM, WASHC3, WDR43, WNK1, YARS1, YPEL3, YRDC, YWHAG, ZBED5, ZBTB16, ZBTB20, ZC3H15, ZC3HAV1, ZCCHC24, ZEB1, ZEB2, ZFAND2A, ZFHX4, ZFP36, ZFP36L1, ZFP36L2, ZMIZ1, ZWINT

Column: 41467_2022_35043_MOESM9_ESM.xlsx-endothelium_drug_vs_control-gene
Caption: glands from SD rats. In total, we analyzed 110,000 cells from 3 control and **6**  Supplementary Dataset 6
Genes (845): ABHD17A, ABRACL, ACAA2, ACADL, ACAT1, ACKR4, ACTB, ADAM15, ADAMTS1, ADAMTS4, ADAMTS9, ADD1, ADGRF5, ADM, ADRB2, ADRM1, AFG3L2, AGRN, AHNAK, AHSA1, AIMP1, AIMP2, AK3, AKAP12, AKR1A1, AKR1B1, ALDOA, AMD1, AMPD3, ANAPC13, ANP32A, ANXA3, ANXA6, AP2S1, APEX1, APH1B, APOL3, APOLD1, APRT, AQP1, AQP7, ARID5A, ARL6IP1, ARL8A, ARMC7, ASNS, ATAD3A, ATOX1, ATP1A1, ATP1B3, ATP5F1E, ATP5IF1, ATP5MC2, ATP5ME, ATP5MF, ATP5PF, ATP5PO, ATP6V0B, ATP6V0C, ATP6V1D, ATP6V1G1, ATXN10, BABAM1, BACH1, BANF1, BAZ1A, BCAM, BCKDHB, BCL3, BCL6B, BCR, BHLHE40, BID, BLCAP, BLOC1S1, BLOC1S4, BMP4, BRI3, BST2, BTNL9, BUB3, BYSL, BZW2, C12orf57, C1QBP, C1QTNF9, CACYBP, CALM1, CAPG, CAPZB, CASP3, CASTOR1, CAT, CAV1, CAV2, CAVIN1, CAVIN2, CAVIN3, CCDC107, CCDC28B, CCL2, CCND1, CCNG1, CCS, CCT3, CCT4, CCT5, CCT6A, CCT7, CCT8, CD164, CD300LG, CD320, CD48, CD55, CD63, CD9, CDC42EP3, CDK4, CDV3, CEBPB, CEBPZ, CFD, CH25H, CHAC1, CHCHD3, CHD4, CHMP2A, CHMP3, CHP2, CHST12, CHURC1, CIAPIN1, CIDEA, CITED2, CLIC4, CMTM8, CNBP, CNPPD1, CNPY2, COL4A1, COMMD1, COMMD4, COQ10B, COX6B1, CPNE8, CRIP2, CSF2, CSF3, CSNK1A1, CSRNP1, CSTB, CTNNA1, CTSB, CTSL, CTSZ, CUTA, CX3CL1, CXCL1, CXCL10, CXCL12, CXCL16, CXCL2, CXCL3, CXCL9, CXCR4, CYB5R3, CYCS, CYP1B1, CYP4B1, CYTL1, CYYR1, DAAM1, DAB2, DAB2IP, DAG1, DAP, DBI, DDIT3, DDRGK1, DDX18, DDX21, DDX24, DDX39A, DDX3X, DDX5, DECR1, DEGS1, DGAT1, DLC1, DLL1, DNAJA2, DNAJC19, DNASE2, DNM3, DOCK6, DOCK9, DPAGT1, DPM3, DSTN, DTD1, DUSP1, DYNLT1, EAF1, EBF1, EBPL, ECE1, ECH1, ECM1, EDF1, EDNRB, EEF1E1, EFHD2, EGFL7, EGR1, EHD2, EHD3, EHD4, EID1, EIF1, EIF2AK2, EIF2S1, EIF3D, EIF4EBP1, EIF4ENIF1, EIF4G2, EIF6, ELF1, ELK3, ELN, EMC6, EMCN, EMP1, EMP3, EPAS1, EPHX1, EPRS1, ERG, ESM1, ETFA, ETFB, ETNK1, EXT2, FABP4, FABP5, FADS3, FAM110D, FAM167B, FBL, FBN1, FBXO30, FBXO32, FBXO34, FCGRT, FGD5, FIS1, FKBP1A, FKBP2, FKBP8, FLI1, FLOT2, FLT1, FMC1, FOS, FOSB, FOSL1, FOXN3, FTH1, FTSJ3, G3BP1, GABARAPL1, GABARAPL2, GADD45A, GALNT18, GAPDH, GAS6, GASK1B, GBP2, GBP5, GCHFR, GCLC, GCLM, GDA, GDF15, GEM, GFPT2, GHDC, GHITM, GLOD4, GLTP, GM2A, GNAI2, GNG10, GNG5, GNL3, GNPDA2, GON7, GPATCH4, GPIHBP1, GPX1, GRK5, GSTP1, GTF2H5, H2AZ1, H2AZ2, HBEGF, HDAC1, HEG1, HERPUD1, HGS, HIF1A, HINT2, HLX, HMG20B, HMGA1, HMOX1, HPCAL1, HRCT1, HSD17B10, HSP90AB1, HSPA14, HSPA5, HSPA9, HSPB1, HSPB8, HSPD1, HSPE1, HSPH1, ICA1, ICAM1, ICAM2, IDH2, IDI1, IER3, IER5, IFI27, IFIH1, IFIT3, IFITM2, IGFBP4, IL33, IMP3, IMPDH2, INPP1, INSIG1, IRAK2, IRF7, ISG15, ITGA6, ITGB4, ITM2B, ITM2C, ITPR1, JAK2, JAM2, JDP2, JMJD1C, JUNB, JUND, KANK3, KDELR1, KDM6B, KDR, KEAP1, KIF1B, KIT, KLF4, KLHL21, KRCC1, KRTCAP2, LAGE3, LAMA5, LAMC1, LAMTOR2, LAMTOR4, LAP3, LAPTM4B, LARS1, LCN2, LDB2, LDHB, LEPROT, LGALS1, LGALS3BP, LGALS9, LGMN, LIFR, LIMA1, LIMD2, LIMS2, LIPE, LMF2, LMNA, LMO1, LMO2, LMO7, LRAT, LRP5, LRRC59, LRRC8C, LTBP1, LUZP1, LY6E, MACF1, MAFF, MAFG, MAFK, MAGED1, MALL, MANF, MAP1B, MAP6, MAPK3, MAT2A, MBD2, MED13L, MED21, MEF2C, MFNG, MGLL, MGP, MGST1, MGST2, MGST3, MICOS13, MIDN, MINK1, MLF2, MMD, MMRN2, MORC4, MORF4L2, MRPL23, MRPL41, MRPL52, MRPS18B, MRPS21, MT2A, MTCH2, MTUS1, MVB12A, MX2, MXD4, MXI1, MYADM, MYBBP1A, MYD88, MYL12B, MYLK, NAA20, NAA38, NADK, NARS1, NCK1, NCOR1, NDFIP2, NDRG1, NDUFA11, NDUFA12, NDUFA13, NDUFA2, NDUFA6, NDUFA8, NDUFB10, NDUFB2, NDUFB3, NDUFB4, NDUFB5, NDUFB6, NDUFB8, NDUFC1, NDUFC2, NDUFS4, NDUFS5, NDUFS7, NDUFS8, NDUFV2, NECTIN2, NEDD4, NEDD9, NENF, NET1, NEURL3, NFIA, NFIB, NFIL3, NFKBIB, NHERF2, NINJ1, NIP7, NIPAL2, NIT1, NOB1, NOLC1, NOP16, NOP56, NOP58, NOTCH1, NPLOC4, NPM1, NPR1, NQO1, NR2C2AP, NR4A1, NSD3, NSFL1C, NUAK1, NUCB2, NUDT14, NUDT2, NXN, ODC1, OLR1, PAK1IP1, PALMD, PARK7, PCDH19, PDCD4, PDE2A, PDE4B, PDGFA, PDIA4, PDLIM5, PEBP1, PELI1, PET100, PFDN2, PFDN5, PGK1, PGM5, PGRMC1, PHLDA1, PHPT1, PIGP, PJA1, PKN1, PKP4, PLAAT3, PLAC8, PLAU, PLAUR, PLCB4, PLCG1, PLEC, PLIN2, PLK2, PLPP3, PLSCR4, PLXND1, PMP22, PNKD, PNO1, POLR1G, POLR2A, PON2, PPAN, PPARG, PPDPF, PPP1CA, PPP1R10, PPP1R15A, PPP2R5A, PRAG1, PRCP, PRDX1, PRDX5, PRDX6, PREX2, PRNP, PRR13, PSEN2, PSENEN, PSMA1, PSMA2, PSMA3, PSMA5, PSMA6, PSMB1, PSMB8, PSMB9, PSMC1, PSMC2, PSMC3, PSMC5, PSMD1, PSMD11, PSMD3, PSMD4, PSMD7, PSPH, PTGES3, PTMS, PTOV1, PTP4A1, PTPN1, PTPN18, PTPRB, RAB11A, RAB13, RAB27A, RAB4A, RABAC1, RABGGTB, RAMP2, RAN, RANBP1, RAPGEF6, RARA, RASA4, RB1CC1, RBBP6, RBP7, RBX1, REEP5, RELL1, RETSAT, REX1BD, RFLNB, RFTN1, RGCC, RGL1, RGS16, RHOA, RHOB, RHOC, RIOK3, RIPK1, RNASET2, RNF187, RNF213, RNH1, RNPEP, ROMO1, RPL30, RPL36A, RPN1, RPS19BP1, RPS24, RPS6KA3, RRAGA, RRAS, RRP9, RRS1, RSL24D1, RSRP1, RTN1, RTP4, S100A13, S100A16, S1PR1, SAMD4A, SBNO2, SCAND1, SCARB1, SCN1B, SCP2, SEC14L1, SEC61B, SECISBP2L, SELE, SELENOH, SELENOM, SELENOP, SELP, SEMA7A, SERF2, SERPINE1, SGK1, SH3BGRL3, SH3BP5, SH3GLB1, SH3GLB2, SHANK3, SHB, SHMT2, SIK1, SLC25A3, SLC25A39, SLC25A4, SLC30A4, SLC38A2, SLC39A8, SLC3A2, SLC41A1, SLC44A2, SLC48A1, SLC66A2, SLC7A11, SLFN5, SMCO4, SNAI1, SNAPC1, SND1, SNN, SNRPD3, SNX18, SOD1, SOD2, SORBS2, SPHK1, SPNS2, SPRY1, SPSB1, SPTAN1, SPTBN1, SPTSSA, SQSTM1, SRI, SRPRA, SRPX, SRSF11, SRSF2, SRSF3, SRSF5, SRSF7, SSBP4, ST8SIA4, STARD3NL, STAT3, STIM1, STIP1, STX6, SUCLG1, SUCLG2, SULT1A1, SUMO1, SYPL1, SYS1, TAF3, TALDO1, TANC1, TCF7L1, TCN2, TCP1, TECR, TEK, TGFBR2, TGFBR3, TIMM13, TIMM23, TIMP1, TIMP2, TIMP4, TINAGL1, TIPARP, TKT, TLE5, TM7SF3, TMCC3, TMEM109, TMEM134, TMEM140, TMEM14C, TMEM160, TMEM176A, TMEM176B, TMEM179B, TMEM205, TMEM223, TMEM252, TMEM256, TMEM50A, TMEM59, TMEM88, TMEM98, TMSB4X, TMT1A, TNFSF10, TNFSF12, TNS1, TOMM7, TOMM70, TOP1, TPT1, TRAPPC6A, TRMT112, TRMT6, TSC22D3, TSPAN12, TSPAN13, TSPAN8, TSPAN9, TSPO, TTC28, TTYH3, TUBA1A, TUBA1B, TUBB, TUBB2A, TUBB3, TUBB4B, TXN, TXNDC9, TXNRD1, UACA, UAP1, UBE2L6, UBE2S, UBTD1, UBXN4, UCP2, UNC119B, UPP1, UQCR10, UQCR11, UQCRC2, UQCRH, USHBP1, USP14, UTP3, UTRN, VAMP3, VAMP5, VAMP8, VAPA, VBP1, VCF1, VCP, VIM, VMA12, VPS28, VWF, WASF2, WASHC3, WDR75, WIPF3, WWTR1, YARS1, YBX3, YIPF4, YPEL2, YPEL3, YPEL5, YWHAG, YWHAH, ZBED5, ZBTB16, ZC3H12A, ZC3H15, ZC3HAV1, ZFAND2A, ZFP36, ZFP36L1, ZMIZ1, ZWINT

Column: 41467_2022_35043_MOESM6_ESM.xlsx-ACI_Basal_parousDrug_vs_parousC-Gene_name
Caption: TGFBRi treatment-related differences in both cell types (Supplementary Fig. 8a, b and Supplementary Data **3**)  Supplementary Dataset 3
Genes (14): EMX2, GRAP, HRH3, KLF15, LGI4, LRRN2, NCKAP1L, NPHS1, PEX11A, PLXNB3, PTGIR, SLC8A2, TSC22D3, ZBTB16
